Paper: PMC11464363
Source: Rummagene, which extracts columns of genes from supplementary tables. Genes are given as human symbols even where the study used another organism, and not in the table's order.

Column: fgene-15-1431093.nxml-TABLE_1-Gene
Genes (46): AADAT, AHI1, C4B, CACNA1C, CELF4, CHD7, CHRFAM7A, COMT, DRD1, DRD4, ERICH1, FEZF2, FIS1, FMR1, FTHL17, GABPA, GLRA2, GSTM1, GSTT1, HAAO, HLA-DRB1, HTR1A, MAOA, MFN2, MTR, NEXMIF, NLGN4X, OPA1, PCCB, PCDHA12, PCDHAC1, PRKN, RELN, SATB2, SETD5, SHANK2, SHANK3, SPN, STOML2, SYCE3, TBC1D8, TBR1, TCF7L2, TSHZ3, UQCRC2, VDR

Column: fgene-15-1431093.nxml-TABLE_3-Gene
Genes (19): ASMT, CHD8, CNTNAP2, DRD3, EN2, FOXP1, GABRB3, GRIN2B, MECP2, MET, NLGN3, NLGN4X, NRXN1, OXTR, PTCHD1, PTEN, SLC25A12, SRRM4, SYNGAP1
